Gene lists read by software from the paper's tables and supplementary files (Rummagene). Names were converted to human gene symbols, whatever the organism studied; row order is not kept.

Genes (1739): A2M, AASDHPPT, ABCD2, ABCG1, ABHD10, ABHD12, ABHD2, ABI3, ABR, ACAD10, ACAD9, ACADM, ACADVL, ACAT1, ACBD6, ACBD7, ACER3, ACIN1, ACKR2, ACP3, ACSBG1, ACSF2, ACSL5, ACTL6A, ACTR2, ACTR3B, ADAM22, ADAM28, ADAP1, ADAR, ADCY3, ADCY4, ADD3, ADGRE1, ADGRE3, ADGRF1, ADGRG6, ADHFE1, ADK, ADM, ADPGK, AEN, AFF3, AFG3L2, AGO1, AGO3, AGPAT3, AHRR, AIG1, AIM2, AIRIM, AKAP10, AKAP7, AKAP9, AKNA, ALG6, ALKBH7, ALOX5AP, ALS2CL, AMIGO1, AMPD2, AMPD3, AMT, AMY2B, AMZ1, ANAPC1, ANGEL1, ANGPT2, ANGPTL2, ANGPTL6, ANKMY1, ANKRD22, ANKRD29, ANKRD44, ANKRD46, ANKS3, ANP32A, AOAH, AOPEP, AP1G1, AP1S3, AP2A1, AP4S1, APBB1IP, APBB3, APLP2, APMAP, APOBEC3G, APOC1, APOC2, APOE, APOL1, APOL3, AQP11, ARAP1, ARFGAP2, ARHGAP12, ARHGAP17, ARHGAP20, ARHGAP21, ARHGAP25, ARHGAP30, ARHGAP32, ARHGAP45, ARHGAP9, ARHGEF2, ARHGEF3, ARID1B, ARID5A, ARIH2, ARL5A, ARMC5, ARMC8, ARPC2, ARPC5L, ARRB1, ARRDC5, ASAH1, ASAP3, ASGR2, ASH2L, ASMTL, ASPA, ASPHD2, ASPN, ASRGL1, ASTN2, ATAD5, ATF6B, ATF7IP, ATG16L2, ATG4B, ATM, ATP10A, ATP10B, ATP10D, ATP13A1, ATP13A2, ATP1A1, ATP2A2, ATP2B1, ATP5F1A, ATP5IF1, ATP5MC1, ATP5MC2, ATP6V0A2, ATP6V0E2, ATPAF2, ATXN1, ATXN2L, AUH, AUNIP, AUTS2, AXL, B2M, B3GALNT1, B3GAT3, B3GNT8, B4GALT7, BACE1, BAIAP2, BAP1, BATF2, BAZ1A, BAZ1B, BAZ2B, BBIP1, BCKDHA, BCL2L11, BCL2L13, BCL7A, BCL7B, BDH1, BDH2, BEND3, BET1L, BHLHE41, BID, BIN1, BIN2, BLNK, BLTP2, BMF, BMP2, BRCA1, BRF1, BRIP1, BRIX1, BSG, BSN, BST2, BTBD1, BTBD10, BTBD19, BTBD6, BTG3, BTN3A2, BTN3A3, BUB1, C1QA, C1QB, C1QC, C1RL, C1orf35, C2, C20orf203, C20orf96, C21orf58, C2CD2, C2CD3, C2CD5, C4BPB, C9orf152, C9orf72, CABLES1, CADM1, CALB1, CALCOCO2, CALD1, CALHM6, CALM2, CAMKK1, CAMKK2, CAPN10, CAPN3, CAPS2, CAPZB, CARMIL1, CARS2, CASP1, CASP2, CASP7, CASP8, CASP8AP2, CATSPER2, CATSPERB, CBFA2T2, CBFA2T3, CBX7, CCAR1, CCDC112, CCDC12, CCDC124, CCDC125, CCDC14, CCDC144A, CCDC146, CCDC150, CCDC154, CCDC18, CCDC186, CCDC57, CCDC66, CCDC88A, CCDC88B, CCND2, CCNE2, CCNF, CCNH, CCNI, CCNL1, CCR1, CCR2, CCR5, CD101, CD1D, CD22, CD226, CD244, CD300LB, CD300LF, CD38, CD40, CD53, CD55, CD72, CD74, CD81, CD84, CDC20B, CDC7, CDH23, CDK10, CDK5R1, CDK5RAP2, CDYL2, CEACAM1, CEBPB, CELF2, CENPK, CENPO, CENPU, CEP20, CEP295, CEP41, CEP72, CEP78, CEPT1, CFAP68, CFH, CGAS, CHAF1A, CHCHD7, CHD1, CHD3, CHEK2, CHP2, CHRNA6, CHRNB2, CHST10, CHST11, CHST15, CHTF18, CIAO2A, CIDEB, CIITA, CIP2A, CKAP5, CLASP2, CLCN7, CLDN20, CLEC10A, CLEC16A, CLEC17A, CLIP1, CLN6, CLN8, CLNS1A, CLPTM1, CLSPN, CMC2, CMIP, CMKLR1, CMPK2, CNOT1, CNOT2, CNPY2, CNTRL, COA1, COG6, COL8A1, COL8A2, COLGALT1, COMMD4, COPS3, COPS4, COQ2, CORO1A, COTL1, COX20, COX7A2, COXFA4, CPD, CPLANE1, CPNE8, CPSF2, CPSF6, CPSF7, CR1, CRACDL, CRACR2A, CRHBP, CRLF3, CRTAM, CS, CSDE1, CSF1R, CSF3R, CSK, CSTPP1, CTCFL, CTNNA1, CTNNAL1, CTPS1, CTSA, CTSC, CTSD, CTSH, CUL3, CXADR, CXCL12, CXCR2, CXCR5, CYB561A3, CYB5A, CYBA, CYBB, CYBC1, CYFIP1, CYLD, CYP27A1, CYP27C1, CYP2U1, CYP3A5, CYRIB, CYSLTR1, CYSLTR2, CYTL1, DAP, DAPK1, DAPK2, DBF4B, DCAKD, DCLRE1C, DCN, DCTN4, DDB1, DDB2, DDHD1, DDI2, DDX11, DDX39B, DDX41, DDX47, DDX5, DDX51, DDX54, DDX55, DDX59, DDX6, DDX60, DECR1, DEGS1, DENND3, DENND6A, DEPDC5, DGAT2, DGCR2, DGCR8, DGKG, DHDDS, DHRS3, DHX30, DHX35, DIP2A, DIP2B, DIPK1A, DISC1, DLC1, DMAC2L, DMD, DNAH1, DNAH11, DNAH14, DNAH17, DNAJA3, DNAJC11, DNAJC13, DNAJC5B, DNAJC8, DNHD1, DNM2, DNMBP, DNMT1, DOC2A, DOCK10, DOCK5, DOCK8, DONSON, DOP1A, DOP1B, DOT1L, DPEP2, DPH1, DPY19L3, DRC8, DSN1, DTYMK, DUS2, DUSP28, DVL3, DYNAP, DYNC2LI1, DYNLT1, DYNLT5, DYRK1B, DYRK4, DZANK1, DZIP1L, DZIP3, ECI1, ECM2, EDRF1, EEIG1, EFHC1, EGR3, EHD1, EHMT2, EID3, EIF1B, EIF2AK4, EIF3A, EIF3E, EIF3G, EIF3M, EIF4A1, EIF4E, ELOVL6, ELP2, ELP3, EMC4, EML4, EMP2, EMSY, ENDOD1, ENOPH1, ENOSF1, ENPP6, ENTPD1, EP400, EPB41, EPB41L2, EPC1, EPHB2, EPN1, EPS8, ERAP2, ERCC2, ERCC3, ERCC6, ERLEC1, ERMAP, ERV3-1, ERVH48-1, ERVW-1, ESCO2, ETNK1, ETV5, ETV6, EVI2B, EVL, EXD2, EXOC3, EXOG, EXTL2, EZH1, EZH2, FAABTP, FAF1, FAM111A, FAM111B, FAM117A, FAM120A, FAM135A, FAM161A, FAM185A, FAM193A, FAM20A, FAM20C, FAM43A, FAM78A, FAN1, FANCA, FANCB, FANCI, FANCM, FARSB, FASTKD1, FASTKD2, FBXO43, FCAMR, FCRL5, FEZ2, FGD2, FGD4, FGL2, FILIP1, FIRRM, FLG, FLNB, FLVCR2, FN1, FNBP1, FNBP4, FNDC3B, FNTA, FOXM1, FOXN3, FOXRED2, FRMD5, FSBP, FSCN1, FSIP2, FUBP1, FUS, FUT2, FXR2, FXYD6, FYB1, FYB2, FYTTD1, G0S2, G2E3, GABARAP, GADD45A, GAK, GALC, GALM, GALNS, GALNT11, GALNT3, GALNT7, GANAB, GANC, GAPT, GAREM1, GAS7, GATD3, GBP1, GBP3, GBP4, GCDH, GCFC2, GCSAM, GDPGP1, GET4, GIGYF2, GINS3, GLA, GLB1L3, GLCCI1, GLRX, GLS, GLYCTK, GNA12, GNAS, GNG2, GNGT2, GNRH1, GOLGA4, GP2, GPBP1, GPCPD1, GPR155, GPR160, GPR18, GPR35, GPR65, GPR82, GRB10, GRIN3A, GRIP1, GRK6, GSAP, GSDMD, GSE1, GSTO2, GTF2A1, GTF2H2C, GTF3A, GTF3C2, GTSE1, GUSB, GYPC, H2AC25, H2AZ1, H2AZ2, HAMP, HAPLN4, HARS1, HAUS5, HAUS8, HBEGF, HCAR1, HDAC3, HDHD2, HDX, HECTD4, HELLS, HERC1, HERC5, HERPUD1, HEXA, HEXD, HGF, HIBCH, HIC1, HINT1, HIPK2, HIVEP2, HIVEP3, HLA-DMA, HLA-DMB, HLA-DOA, HLA-DQA1, HLA-DQB1, HLA-DRA, HLA-F, HMGA1, HMGB1, HMGN1, HMGN2, HMGN3, HNRNPAB, HNRNPC, HNRNPH1, HNRNPLL, HNRNPM, HNRNPR, HNRNPU, HOXA1, HPS3, HRNR, HSPA4L, HSPBAP1, HTN1, HTR7, HTT, IARS1, ICAM1, ICE2, ICOSLG, IDH1, IDH3A, IDNK, IFI35, IFI44L, IFNAR2, IFNK, IGF1, IGLON5, IKBKE, IKZF1, IL12RB1, IL15, IL15RA, IL2RA, IL31RA, IL6ST, ILDR2, ILF3, INAFM2, INO80E, INPP4A, INPP4B, INPP5B, INTS6, INVS, IP6K2, IPO8, IQCB1, IRAG1, IRAG2, IRAK3, IREB2, IRF1, IRF8, ITFG1, ITFG2, ITGA1, ITGA11, ITGA4, ITGA6, ITGA9, ITGAE, ITGAL, ITGB3BP, ITGB5, ITGB7, ITIH5, IVD, JAK3, JAM3, JARID2, KANSL2, KANSL3, KAT5, KAT6A, KBTBD11, KCNAB1, KCNAB2, KCNC3, KCNE4, KCNIP4, KCNJ13, KCNJ6, KCNV1, KCTD5, KDM1A, KDM2B, KDM5D, KDSR, KHDC1, KHNYN, KIAA0319L, KIAA0586, KIAA0930, KIAA1958, KIF18A, KIF20B, KIF22, KIF23, KLF13, KLF3, KLF8, KLHDC8B, KLHL22, KLHL29, KLHL5, KLHL8, KLLN, KLRK1, KNL1, KNTC1, KRIT1, KRR1, KYAT3, LAIR1, LAMA4, LAMP5, LAMTOR4, LANCL1, LAP3, LARP4B, LAS1L, LBR, LCA5, LCAT, LCP2, LECT2, LETM1, LETMD1, LGALS12, LGALS9, LIG1, LIG3, LILRB1, LILRB4, LIMA1, LINC02798, LMO2, LNPEP, LPCAT2, LPGAT1, LRBA, LRG1, LRMDA, LRPAP1, LRPPRC, LRRC20, LRRC32, LRRC37A3, LRRC41, LRRC74A, LRRC8C, LRRCC1, LRRK1, LRRN2, LSP1, LSR, LST1, LTA4H, LTB4R, LTB4R2, LTBP3, LUC7L, LUC7L2, LY75, LY75-CD302, LYPD5, LYSMD1, LYVE1, MACC1, MACF1, MACROH2A1, MAEA, MAG, MAGOHB, MAN1A1, MAN1C1, MAN2A2, MAN2B2, MAP1S, MAP2K4, MAP3K13, MAP3K3, MAP3K5, MAPK3, MAPKBP1, MAPRE2, MARCHF1, MARCHF8, MARS1, MAT2B, MBNL1, MBP, MCM2, MCM4, MCM5, MCM9, METTL15, METTL8, MFNG, MGAT1, MGAT4A, MIA2, MIA3, MIB2, MIDEAS, MIER1, MINK1, MIS18BP1, MKLN1, MLLT3, MLXIPL, MMD, MMP2, MMS22L, MNT, MOGAT3, MOK, MON2, MORC4, MOSPD2, MOV10, MPDU1, MPHOSPH9, MPP4, MPPE1, MPST, MPV17L, MPZ, MRPL32, MRPL39, MRPL42, MRPS15, MRPS6, MRPS7, MRTFA, MRTFB, MS4A4E, MS4A6A, MSANTD1, MSH5, MSH6, MSI2, MSS51, MTBP, MTERF3, MTG1, MTHFD1, MTMR10, MTMR14, MTR, MTRF1L, MUC20, MYADM, MYCL, MYH11, MYLK3, MYO1F, MYO6, MYO9B, MYOF, MYRIP, N4BP2L1, NAA15, NAA25, NAA38, NAA40, NACA, NADK, NANS, NAP1L1, NAPEPLD, NARF, NASP, NBEAL2, NCAPH, NCAPH2, NCF1, NCF4, NCOA2, NCOA3, NCOR1, NDUFA10, NDUFA9, NDUFAF6, NDUFB1, NDUFB8, NDUFS7, NDUFV2, NDUFV3, NEB, NEDD8, NEDD9, NEK2, NEMP2, NEXN, NFATC2, NFATC3, NFIC, NFIL3, NFIX, NFYC, NICN1, NIN, NINJ2, NIPAL3, NISCH, NKAP, NKIRAS1, NKTR, NLRC5, NLRP3, NMD3, NME8, NMI, NMUR1, NOD1, NOL11, NOL12, NONO, NOP56, NOTCH2, NPC2, NPM1, NR1H2, NR2C1, NR2C2, NREP, NRG4, NRIP1, NSD2, NSMAF, NSRP1, NT5C2, NUAK2, NUCLEOLIN, NUDT6, NUMA1, NUP133, NUP160, NUP210, NUP42, NUP50, NUP93, NVL, OAS1, OAS2, OCIAD1, ODF2L, OGN, OLR1, OMD, OMG, ONECUT3, ORC2, ORC6, OSBPL1A, OSGEP, OXA1L, OXTR, P2RY11, P2RY13, P2RY2, P2RY6, P2RY8, P3H1, PABPC1L, PABPC4, PADI2, PAFAH1B3, PAG1, PAK1, PALB2, PALD1, PALLD, PAM16, PANK1, PANK2, PAQR7, PAQR8, PARP10, PARP14, PARP8, PARPBP, PASK, PATZ1, PAXIP1, PAXX, PBRM1, PCCA, PCGF6, PCMTD1, PCNX2, PCSK4, PCYOX1L, PDCD4, PDE1B, PDE4B, PDE7A, PDE8A, PDPR, PDZD2, PELI2, PELP1, PER3, PFKFB2, PFKFB3, PGA3, PGLS, PGM2, PGS1, PHACTR2, PHACTR3, PHF6, PHOSPHO1, PHTF2, PI4KB, PICALM, PIDD1, PIGF, PIGO, PIGR, PIK3CB, PIK3CD, PIK3R1, PIK3R3, PIKFYVE, PILRB, PIM1, PIP4K2A, PIP5K1A, PITPNM3, PKMYT1, PKN1, PLA2G2C, PLAAT3, PLAAT4, PLAC8, PLAGL1, PLAT, PLBD1, PLCB2, PLCG2, PLCXD1, PLEKHO1, PLG, PLXNA1, PLXNC1, PMF1, PMP22, PNPLA3, PNPLA4, POGLUT3, POGZ, POLA2, POLB, POLD1, POLD3, POLE, POLK, POLN, POLQ, POLR3E, POU2F2, PPA1, PPAN, PPAN-P2RY11, PPARD, PPARGC1B, PPCS, PPFIA4, PPIP5K2, PPM1B, PPM1G, PPM1K, PPP1R12A, PPP1R12B, PPP2R3B, PPP2R5C, PPP5C, PRAM1, PRDX6, PREX1, PRIM1, PRKACB, PRKAG3, PRKAR2B, PRKCB, PRMT3, PRMT7, PROCA1, PRPF40A, PRPF40B, PRPF8, PRR3, PRR5, PSAP, PSIP1, PSMA4, PSMA5, PSMB10, PSMB8, PSMB9, PSMC3IP, PSMC6, PSME1, PSME2, PSME4, PSTPIP2, PTCD2, PTEN, PTGER2, PTPN13, PTPN18, PTPN2, PTPN22, PTPN7, PTPRC, PTPRE, PTPRJ, PUS10, PYGB, QRSL1, QTGAL, R3HDM1, RAB20, RAB23, RAB31, RAB5B, RABGAP1L, RABGGTA, RABL2A, RACK1, RAD50, RAD51AP1, RANBP3, RAPGEF3, RARG, RASA1, RASGRP2, RASSF8, RAVER2, RBBP7, RBKS, RBM17, RBM22, RBM25, RBM39, RBM4, RBM47, RBM5, RCBTB2, RCCD1, RCHY1, RCL1, RCSD1, RCVRN, RDH11, RECQL4, RELA, RELB, RELL2, RFC2, RFC3, RFLNB, RFX5, RGS12, RHBDF2, RHOBTB1, RHOBTB3, RHOQ, RIF1, RMDN2, RMI2, RMND5A, RNASE3, RNASEH2A, RNASET2, RND3, RNF123, RNF141, RNF166, RNF185, RNF213, RNF220, RNF34, RNH1, ROBO3, ROCK1, ROGDI, RPL14, RPL5, RPN2, RPS3A, RPS6KA1, RPS6KA4, RPS6KB1, RPS9, RRM1, RRP1B, RTKN2, RTP4, RUBCN, RUBCNL, RUFY3, RUMY1, RUNX2, RUSC1, RXRB, S100B, S100PBP, S100Z, SAMHD1, SAMM50, SAMSN1, SANBR, SAP30BP, SAR1B, SBNO2, SCAPER, SCD5, SCGB2B2, SCIMP, SCIN, SCML1, SCPEP1, SDHC, SDS, SDSL, SEC11A, SEC14L1, SEC14L6, SEC23A, SECISBP2, SECTM1, SEL1L3, SELL, SEMA3A, SEMA4C, SEMA4D, SEMA6B, SEPTIN2, SEPTIN9, SERPINE2, SETD2, SETD5, SF3A3, SFPQ, SFTPB, SFXN4, SFXN5, SGK3, SH2B1, SH3BGRL2, SH3RF3, SHE, SHMT1, SHMT2, SHOC1, SIGLEC10, SIGLEC11, SIGLEC16, SIK3, SIN3B, SINHCAF, SIPA1, SIRT3, SKA2, SKA3, SLA, SLC10A1, SLC12A4, SLC12A5, SLC16A7, SLC1A2, SLC1A3, SLC1A4, SLC20A2, SLC25A10, SLC25A17, SLC25A29, SLC27A1, SLC29A1, SLC2A5, SLC2A9, SLC38A10, SLC38A9, SLC39A10, SLC3A2, SLC40A1, SLC46A1, SLC46A2, SLC4A5, SLC5A12, SLC5A6, SLC7A5, SLC8B1, SLF2, SLFN12, SLFN13, SLFNL1, SLTM, SMAD3, SMARCA2, SMARCC1, SMARCD1, SMARCD3, SMC4, SMCHD1, SMG6, SMIM3, SMPD3, SMPD4, SMTN, SNAP23, SNN, SNRNP25, SNRNP40, SNRPA1, SNW1, SNX14, SNX18, SNX29, SOAT1, SORL1, SOWAHD, SOX4, SP110, SP140L, SP3, SPATA13, SPATS2, SPDYE3, SPDYE8, SPDYE9, SPECC1, SPG21, SPHK1, SPIN2A, SPP2, SPRY2, SPTLC1, SPTLC3, SRA1, SRBD1, SREBF1, SRGAP2, SRGAP2B, SRGAP3, SRP68, SRRM2, SRRT, SRSF10, SRSF11, SRSF4, SRSF7, SSH2, SSRP1, ST3GAL5, ST6GAL1, STAMBPL1, STARD13, STAT1, STAU2, STIL, STK10, STK24, STK25, STMN1, STON1, STON2, STRADA, STRN4, STX11, STX18, SULT1A4, SUMO4, SUN2, SUPT20H, SUPT3H, SUSD3, SUZ12, SYCE2, SYMPK, TAB2, TACC2, TACC3, TADA3, TAF15, TAOK3, TAPBPL, TATDN3, TBC1D1, TBC1D22A, TBC1D31, TBC1D5, TBC1D7, TBC1D8, TBC1D9, TBL2, TBXAS1, TCF12, TCF19, TCF4, TCF7L2, TCHP, TCN2, TCTN1, TEFM, TELO2, TENM4, TERF1, TESPA1, TET1, TEX2, TFAP4, TFDP2, TFEB, TGFA, TGFB1, TGIF1, TGIF2, TGM2, THBS3, THEM6, THEMIS2, THOC1, TIA1, TIAM1, TIFAB, TIMELESS, TIMM9, TIMP1, TIPE1, TJAP1, TK2, TKT, TLDC2, TLE4, TLN1, TLR10, TLR3, TM2D3, TM7SF3, TMBIM6, TMEM106A, TMEM106C, TMEM109, TMEM131, TMEM138, TMEM154, TMEM156, TMEM161B, TMEM175, TMEM213, TMEM229B, TMEM255A, TMEM26, TMEM260, TMEM37, TMEM39A, TMEM52B, TMEM53, TMEM62, TMEM63B, TMEM70, TMEM87A, TMPO, TMT1A, TMTC2, TMX3, TNFRSF14, TNFRSF19, TNFRSF1B, TNFRSF9, TNFSF13B, TNFSF4, TNFSF9, TNNI2, TNPO1, TNR, TNRC6B, TOP2A, TOP3A, TOR1AIP1, TOR3A, TP53, TP73, TPCN1, TPPP, TPRA1, TRA2B, TRABD, TRABD2A, TRAF3, TRAF3IP3, TRAPPC10, TRAPPC11, TREM2, TREML1, TRIB1, TRIB2, TRIM14, TRIM16, TRIM22, TRIM26, TRIM5, TRIO, TROAP, TSNAX, TSPAN14, TSPOAP1, TTC17, TTC7A, TTF2, TTI1, TTLL4, TTLL5, TTYH2, TUBGCP3, TUT4, TXNDC15, TXNRD2, TYK2, TYW5, UBA2, UBA7, UBE2D1, UBE2I, UBE2J1, UBE3C, UBFD1, UBR3, UBTF, UBXN6, UCP2, UGCG, ULK2, UNC5B, UNC80, UNC93B1, UPB1, UPF3A, UPP1, UQCC1, UQCR11, URGCP, USE1, USF1, USF2, USP11, USP22, USP37, USP39, USP42, USP49, USP8, UST, VAMP5, VASN, VAV1, VDAC2, VDAC3, VEZT, VOPP1, VPS13A, VPS13B, VPS4B, VPS54, VWCE, WARS1, WDR11, WDR20, WDR33, WDR62, WDR7, WDR70, WDR82, WEE1, WFDC11, WNT2B, WNT5A, WWOX, XAF1, XKR4, XPO1, XPO6, XPO7, XRCC2, XRCC3, XXYLT1, YPEL1, YY1AP1, ZBTB33, ZBTB35, ZC3H12B, ZC3H12D, ZC3H7B, ZCCHC4, ZCCHC8, ZDHHC15, ZDHHC5, ZFAND6, ZFAT, ZGRF1, ZMAT1, ZMYM4, ZMYM6, ZNF100, ZNF107, ZNF117, ZNF124, ZNF136, ZNF23, ZNF233, ZNF254, ZNF28, ZNF426, ZNF429, ZNF431, ZNF433, ZNF470, ZNF483, ZNF485, ZNF503, ZNF507, ZNF519, ZNF561, ZNF567, ZNF572, ZNF594, ZNF609, ZNF611, ZNF618, ZNF664, ZNF674, ZNF706, ZNF713, ZNF74, ZNF787, ZNF814, ZNF875, ZSCAN12, ZSCAN32, ZSCAN9, ZSWIM7
Column: NIHMS2011870-supplement-2.xlsx-Macro_limma_tx_res_20210504-Unnamed_4

Paper: PMC11341200 (part 1 of 3)
